Source: Rummagene, which extracts columns of genes from supplementary tables. Genes are given as human symbols even where the study used another organism, and not in the table's order.

Genes (10): C3AR1, CD33, CD53, CLEC5A, CYBA, CYBB, ITGAM, ITGB2, OLR1, VAMP8
Column: 12885_2022_10001_MOESM15_ESM.docx-0-Genes
Caption: Fig. S4A-B. Notably, the interactive network of the top 10 hub genes (Supplementary Tables S**8**)  Additional file 15: Table S8. The functional roles of HK2 positively related hub genes

Genes (9): ACTL6B, CPLX1, GABBR1, GABRG2, HTR1A, SCRT1, SLC6A1, SV2A, TMEM151B
Column: 12885_2022_10001_MOESM16_ESM.docx-0-Genes
Caption: Notably, the interactive network of the top 10 hub genes (Supplementary Tables S8 & S**9**)  Additional file 16: Table S9. The functional roles of HK2 negatively related hub genes

Paper: PMC9386956
